Paper: PMC12820055
Gene lists read by software from the paper's tables and supplementary files (Rummagene). Names were converted to human gene symbols, whatever the organism studied; row order is not kept.

Column: 41598_2025_Article_23316.nxml-Table_2-Upstream_Regulator
Genes (14): CPT1B, IL4, KRAS, SPP1, EGF, HNF4A, MYC, APP, ESRRA, TEAD1, TGFB1, HTT, TP53, STAT6
